Paper: PMC9297641 (part 89 of 92)
Source: Rummagene, which extracts columns of genes from supplementary tables. Genes are given as human symbols even where the study used another organism, and not in the table's order.

Column: 12920_2022_1306_MOESM3_ESM.xlsx-KEGG_gene_sets_used_in_the_GSEA-Unnamed_32
Caption: Additional file 3. GO and KEGG gene sets used in the GSEA
Genes (114): MAPK8, JAK1, SDHC, PRKACB, NRAS, TBPL1, AXIN2, UGT2B7, GALK2, CDIPT, CCL16, CPT1B, AKT3, NME3, RPL27A, SGCG, GSTA2, CTLA4, RELA, SYMPK, ACTB, RFC3, GPX1, OLR1, NFKB1, TXNDC12, DAXX, MYC, MAD2L1, PLA2G4B, LAMA5, MUTYH, PKLR, POLA1, ACTG1, GAPDH, PAK1, IL4, SH3GLB1, CD14, PRKG1, AKT2, WNT6, CAPN2, OAT, CAMK2D, GNAS, HLA-DQB1, RPS6KA1, PSMB5, PIK3R5, GSK3B, PIPOX, CD40, DDX46, CNTFR, BIRC2, IFNA21, GNB1, PDC, ATP1B4, TRAF6, ABCB7, STAT5A, DLL1, WNT5B, CD40LG, DCTN1, DNAI1, KRAS, IL18, TRHR, HLA-DRA, LIG1, CSNK2A1, CDKN2B, ALDH7A1, CYP2A13, RASGRP3, DAPK3, RDH16, CCL20, BDNF, ATP1A3, RRM2, ITGB1, SMURF1, SOS1, NCK2, NPBWR2, PTEN, NFKBIB, DCLRE1C, UGT2B17, HRAS, IRS1, GNAI2, FCGR2A, ADAM10, ALG6, STK11, CFH, MCM5, APC, AP1G1, NSD1, SRGAP3, CNOT10, SDHD, ITGB7, ITGB5, CDKN2A, MAPK1, LIPF

Column: 12920_2022_1306_MOESM3_ESM.xlsx-KEGG_gene_sets_used_in_the_GSEA-Unnamed_33
Caption: Additional file 3. GO and KEGG gene sets used in the GSEA
Genes (107): PIPOX, VPS4A, POLR3F, AKR1B1, VAV2, LFNG, COL11A1, WNT11, CSNK2A2, CRK, UGT2B4, HLA-DOA, NGFR, CTSL, MYH9, TPM4, L1CAM, PIK3R5, PGM1, INSR, STUB1, RELA, ACOX1, GAD2, HLA-DPA1, DAPK2, COX5A, CSH1, OR2C1, ACY1, MAPK14, MINPP1, RBM25, RPS6KA1, ITPR1, PRF1, EXOSC7, HLA-DRB4, CPT2, EIF4E2, ASH1L, CAMK2G, RAC1, ITGB7, NFKBIA, CDKN1A, IL10, GSTK1, KRAS, UQCRB, MAP2K6, MAN2A2, CDKN2A, GTF2H3, CACNA2D4, CALML3, HLA-DRB5, NFKB1, MAOB, STK36, DUSP1, YWHAB, FGF20, TRAF6, CSNK1D, TAS2R45, SDHB, ABCA8, CFB, UBA52, CR1, NFKBIB, POLE2, ITGAV, CSF1R, SOCS1, PSME2, DGKQ, PARP1, GPX1, SHC3, HIBADH, CTNND1, GRB2, RDH5, HLA-DPB1, RFC2, ACTB, GPX2, ENO3, GLI1, ABCD1, TCIRG1, EDNRB, SSBP1, PRKACG, CREB5, MAPK1, PKLR, IL5, NFAT5, SHC4, APAF1, PINK1, PPP2CB, CTSG, LCP2

Column: 12920_2022_1306_MOESM3_ESM.xlsx-KEGG_gene_sets_used_in_the_GSEA-Unnamed_34
Caption: Additional file 3. GO and KEGG gene sets used in the GSEA
Genes (103): MAPK14, PHKB, AKT1, INSR, ABCA4, DHH, CREB5, VDAC1, CSK, CDS2, EP300, PPP2CA, LSM3, DUSP2, YES1, FBXO5, GPX3, AQP2, PIK3R5, NFKBIA, CTNNA2, EPOR, ENO2, DAPK1, ACSL3, GNAS, MYC, CD40, LDHAL6A, PDE4B, CTSE, EGF, FAS, TNFRSF13C, TRAF3, HLA-DOB, TAS2R10, JAG1, CSF2RB, UGT2B7, CCNA2, RUNX1, COX7B, PSMB4, XPC, MYL5, OR1F1, NFKBIB, IKBKG, GSTA2, NPFFR2, MAN1A1, EGFR, SOCS1, HLA-DQA1, CDK5R1, ACTG1, HRAS, CD8A, RPL30, KLRK1, CLDN18, ROCK2, MAPK3, PIK3CG, BBC3, CRKL, CFL2, POLD1, PKP2, VEGFA, CCL19, GPX2, ITPR2, COL11A2, CD46, IFI30, CYP1A1, SLC9A6, PRKACA, HSPD1, RPS6KB1, FZD10, THOC3, SAT2, ACAA1, SGCA, MAPK8, SDHC, GAA, DECR2, PLA2G2D, ITGB1, IPPK, ZBP1, IL10, MAPK1, ARFGAP3, CMAS, CDKN1A, ARPC5L, UBE2G2, ITGAV

Column: 12920_2022_1306_MOESM3_ESM.xlsx-KEGG_gene_sets_used_in_the_GSEA-Unnamed_35
Caption: Additional file 3. GO and KEGG gene sets used in the GSEA
Genes (109): PNPLA4, THBS1, SOS1, DGKG, TOLLIP, BTRC, MYH10, GPX4, NFKBIA, RAC1, OR1D2, TAAR6, APAF1, PGM3, LAPTM4A, HLA-DQA2, XPA, SGCB, CSF2RA, NFKBIE, PRF1, PHKA2, PRKACB, ITGB1, ABCC10, TGFB1, RASSF5, PIK3CA, DYNC2LI1, POLR3D, CD8B, PLCG1, MAML3, WNT10B, MAN2A1, ATP6V1G3, PRKX, ACOT12, IFNA7, RPS6KB2, CAMK4, ENO3, HRAS, GNRH1, GPI, THBS3, WNT5B, POLD2, TPM4, TUBB1, PROS1, RELA, ITPR1, GSK3B, ALDH9A1, GNAI3, GPX3, LSM2, IL13RA1, IRS4, TUBB2B, VDAC3, EGF, LAMB2, COX7A1, SCP2, RPL36, HLA-DRB1, PXN, CPT1B, MAPK3, EGFR, DGKQ, PDE4C, PGAM4, OXCT2, PSMC1, TNF, GNAQ, IKBKG, AKT3, MAOA, MYC, PIK3CG, PLA2G12A, PTTG1, MAPK8, PRKAA1, PRKACA, CFL1, CD4, CTNNA1, FASLG, IRF3, AKT2, MCM7, GADD45A, CAPN1, ERN1, DNM2, CYP1A2, PPP2R1A, HLA-DPB1, CACNA2D4, HLA-DRB4, CSNK2A1, ACSL4, PIK3R5, NFKB1

Column: 12920_2022_1306_MOESM3_ESM.xlsx-KEGG_gene_sets_used_in_the_GSEA-Unnamed_36
Caption: Additional file 3. GO and KEGG gene sets used in the GSEA
Genes (105): HLA-DRA, GNAQ, GZMB, CALML3, CYP4F3, HLA-DRB3, PRKACG, IFIH1, OR56B4, HLA-DQA1, FHIT, SF3A2, TRAF2, HLA-DQB1, PRLR, CYP1B1, IL3RA, KRAS, HSPA8, RIPK3, VEGFB, GPX1, YWHAB, PRKAB2, GTF2H2, COX7A2, CDS2, IDH2, HDAC1, ANGPTL4, ALDH3A2, PLCG2, UBE2G1, RPS20, PIK3R1, TPM4, EGFR, FZD5, MCCC2, AKT2, NFKBIB, POLE, ITPR1, TCF7, PDGFC, HLA-DRB5, MYH11, IFNA8, EP300, NRAS, IRS4, FCGR2C, FAS, CARD9, MYBPC3, COX7B, PROC, FGF9, GNPDA1, ID3, GNAI1, MAPK1, PSMB7, UGT2B17, PDE3B, FCGR3A, PHKA1, TCF7L2, CSNK2A2, UGT2B4, PIK3R5, DNAH1, SOCS3, GSTK1, ST6GAL1, ITPR2, NMUR1, BUB1, CXCL11, ARAF, CD247, ABCB10, PIK3CB, HCLS1, MYC, DGKA, ATP6V1H, TNFRSF10B, CTNNB1, CDH2, RAPGEF3, COX6A1, CLDN16, IKBKG, ADH6, SPP1, AKT3, VCL, ENO2, PRKACB, GM2A, VAV2, ARHGDIA, CD4, THBS1

Column: 12920_2022_1306_MOESM3_ESM.xlsx-KEGG_gene_sets_used_in_the_GSEA-Unnamed_37
Caption: Additional file 3. GO and KEGG gene sets used in the GSEA
Genes (104): GNA15, GNAI2, PLA2G4E, STK4, NRAS, PIK3R3, CSF1R, CSNK1A1, KIR2DL5A, CDKN2A, COX6C, SLC27A2, GLI1, ACTG1, ITPR2, PLA2G2D, VWF, GNAS, HRAS, CDC27, RELA, MAPK8, GMPPA, CDH1, CALML5, UGT2B17, CHEK1, FGA, BACE1, SMO, ARHGDIB, CCL21, PEX1, MAPKAPK3, BBC3, GPX4, AKT3, IL33, TPM3, HDAC2, ADH6, SMAD5, B4GALT3, PIK3R1, PIK3CD, TLR7, ABCB9, MAPK1, PTK2B, TNFRSF14, PRKACG, DDB2, CLDN23, VPS36, TCF7L2, ARHGAP5, BCAT1, PSMC2, PIAS1, COX7A1, MARCKSL1, UBE2I, RAB5A, IKBKG, EPAS1, IFNA10, LAMP1, PHOSPHO1, CTNNB1, HLA-DQA2, CALM3, ARHGEF2, BCL2, GPR83, CNOT6, TNFRSF13B, NFKB1, RAC1, SMNDC1, NCK2, FGF6, HLA-DMB, ATP6V1E2, NLGN2, GAMT, GNA12, ARAF, CAD, PIK3R2, CCND1, INPP4B, CTNNA2, GTF2H1, OR2T11, LAMB3, PDE4A, RPS19, CYP2A7, PLD1, CACNA2D4, BDNF, FASLG, LDHB, DAG1

Column: 12920_2022_1306_MOESM3_ESM.xlsx-KEGG_gene_sets_used_in_the_GSEA-Unnamed_38
Caption: Additional file 3. GO and KEGG gene sets used in the GSEA
Genes (98): ABCD4, NRAS, CPT1A, GNAI3, PDGFC, NCSTN, APC, DYNC1LI1, RUNX1, PLCG1, GNAS, GNA13, RPS18, SOCS1, BCL2, ALG5, MAPK1, HLA-DQB1, CTSO, AUH, PARD6B, ARAF, ECSIT, CD55, GZMB, CACNA2D4, BCAS2, CYP1A2, GRB2, PSMB6, CSF2RB, BDNF, NFKBIA, C3AR1, ALDH4A1, POLR1E, CDK7, LPL, KRAS, GNA11, NFATC3, IFNA13, ARPC5L, FGF5, PLD1, DDIT4, LSM2, RBX1, CDC23, PTPRZ1, ABCA13, OR52B6, HLA-DRB5, MCM2, PYCARD, ZYX, HLA-DMA, IDH1, ITGA10, TLR8, MAPK14, LTC4S, CDC25C, RND1, PIK3R2, CCND1, HLA-DRB3, CTNNB1, TGFB1, ARPC1A, CALML3, DGKG, ALDH3B1, PRKAB1, COX7A2, LAMC1, MAPK8, CAMK2B, CSH1, UBE2J1, MAP3K14, APAF1, NFATC1, GTSE1, SERPINE1, NUDT2, CCL23, MYH3, IKBKG, IL6, BMP2, PIK3R5, UQCRH, PLCB2, GPI, RELA, ATP6V1D, ITGB7

Column: 12920_2022_1306_MOESM3_ESM.xlsx-KEGG_gene_sets_used_in_the_GSEA-Unnamed_39
Caption: Additional file 3. GO and KEGG gene sets used in the GSEA
Genes (99): CTNND1, ATP6V0D2, BCAT2, DHDH, PTTG1, IL18, COL1A1, CCND1, PIK3R5, CLDN16, PSMB8, VDAC1, CSF2RA, GGT6, STAT5B, SOS1, ABCD3, MYBPC3, TIAM1, HLA-DRB1, CXCL12, MYH4, OR1C1, GNPAT, CAMK2D, CIITA, COX5A, OPLAH, NCK2, PIK3CA, CKMT2, HLA-DRB3, ARAF, ALCAM, RAB5C, TGFB1, HLA-DRB4, CDKN2A, CXCL10, BMP7, DGKA, SGCG, HRAS, GNAI3, COX6C, LAMB4, COX6B1, WAS, LAMA2, DCP2, GGA2, ALDH9A1, CDC20, LAMB2, SEC61A2, FST, POLR3GL, LIG1, CSNK1E, MAPK14, NCBP2, AGTR2, ACTN4, PLA2G12A, PLCG2, C2, TLR4, CD3D, ABCA9, SIAH1, BCL2L1, GAB2, GMPR2, CDKN1A, PTEN, UQCRFS1, GRB2, PCK2, IBSP, MAPK1, UBE2H, TGFBR2, GMPPB, PLD2, PRKX, FABP1, GNA11, RPS4X, LCK, B4GALT2, CYCS, ADH6, FAS, RAB31, KCNMB2, PRKAA1, MFNG, BMP2, POLR3A

Column: 12920_2022_1306_MOESM3_ESM.xlsx-KEGG_gene_sets_used_in_the_GSEA-Unnamed_40
Caption: Additional file 3. GO and KEGG gene sets used in the GSEA
Genes (91): ACTB, ARAF, SGCA, CAMK2G, HSPD1, MYH7, FARP2, IL3RA, CCND1, CPT1C, PLA2G4E, ACTN1, CPT1A, UBB, RPS4Y1, BCKDHA, ARNT, PEX11B, IFNA14, EGF, CSF2RB, FCGR2B, YWHAZ, GNAQ, SDHA, CD3E, PPP3CB, PIK3CG, GCLM, MAPK3, PDE6D, CDC42, GRIK2, ALDH3A2, PLD2, DCTD, ADCY8, PIK3R3, PTGDS, VDAC3, TCF7L2, TPM3, GSTO2, PITX2, PIK3CB, C1S, RELA, UBE2J2, CASP8, PYCR2, STAT5B, LAMA5, BTRC, SOS2, PRPF8, FH, ATP6V1A, PSMA6, TUBB6, NTN1, CDC27, CCR10, RAB11A, KRAS, MGAT5B, HLA-DRB5, PDE3A, CUL4A, WNT16, ABCG5, FASLG, CSF3R, HLA-DRA, IL1B, PDGFD, GLI3, TGFB1, UQCRC2, PLCE1, DUSP7, CBLB, IKBKG, SELE, AP3M1, TGFBR2, MAPK14, MAP3K14, ALDH3B1, OR4C15, CLDN23, COX17

Column: 12920_2022_1306_MOESM3_ESM.xlsx-KEGG_gene_sets_used_in_the_GSEA-Unnamed_41
Caption: Additional file 3. GO and KEGG gene sets used in the GSEA
Genes (93): SP1, MAPK1, WNT16, PTPN11, C3AR1, ADAR, PPP1R12A, PCK2, EXOSC9, SOCS3, CD8A, GNAI1, PPP2R1B, CXCL5, ABCG8, MCCC1, DDX23, TNFRSF10A, COX6B1, GGT6, TICAM1, MC1R, TPR, ALG9, RAC1, CASP3, CXCL12, CTSC, PEX19, ATP6V0E1, MADCAM1, ARPC5L, IRS2, PSMA7, RPS5, CHKA, GNAO1, YWHAH, PDE4D, PIK3CD, POLR2B, ITGA10, RAF1, TGFB1, GALM, PRKX, GRIN2A, PLA2G2D, CDC25B, CSNK2B, PIAS4, ODC1, TRAF6, CD59, FGF23, INPP5E, HLA-F, FGF3, STAT5A, VEGFA, RELA, TP53, SGCB, PDGFA, BMP8B, TPM3, DDX3Y, NFKBIE, OR1A2, APAF1, IL4, PLCG1, COL1A2, HRAS, NFKB1, CD82, PAK1, APC, CALML5, HLA-DRB3, GSTO2, IFNA16, CDKN2A, HBEGF, CALM3, NFATC3, CUL4B, MYH6, EGF, TGFBR1, UGT2B7, PLCB1, CDK4

Column: 12920_2022_1306_MOESM3_ESM.xlsx-KEGG_gene_sets_used_in_the_GSEA-Unnamed_42
Caption: Additional file 3. GO and KEGG gene sets used in the GSEA
Genes (93): TP53, PLN, RUNX1T1, GBA1, EXOSC10, PIK3R5, CD9, PLCG1, ERCC8, CHMP4A, PIP5K1C, CD3G, DUSP5, MAPKAPK2, PRKX, SEMA3C, KLRC3, SOS1, UGT2B7, KRAS, CD8B, PTEN, ADCY9, PDE6A, CTNNA2, TRAF2, ARAF, IL4, KIR2DL5A, PRKACA, SLC25A5, TGFB3, PDGFB, GRIN2B, CDKN1B, POLR2A, PSMB1, MYH9, PRPF18, MAPK1, ECH1, GNAI1, LYPLA2, PRKCA, STK11, TSPO, RPL26L1, UQCRC1, C3, ALDOA, GRK1, CLCF1, TRAF6, OR56B1, ADCY1, PIK3CG, ANPEP, VEGFA, DAG1, ITGA10, ATP6V1F, PAK6, IL5, OCRL, FUT8, FGF18, SGCG, PLA2G12A, BAD, WNT16, PPP3CA, SORT1, TGFBR2, TUBB, HLA-E, CALM3, GNAI2, UQCRB, RIGI, UGT2B4, PLCG2, NCSTN, CHUK, HSP90AA1, LAMB3, FABP4, CDC25C, ADAM10, FGF1, CXCL11, MAPK14, FBXW11, CALML3

Column: 12920_2022_1306_MOESM3_ESM.xlsx-KEGG_gene_sets_used_in_the_GSEA-Unnamed_43
Caption: Additional file 3. GO and KEGG gene sets used in the GSEA
Genes (94): NFKBIB, CSK, DCPS, DCK, GNAI3, AXIN1, DLD, PIK3C3, CALML3, ATP6V1E1, TRIM21, GSTO2, PTPRM, PRPH, CACNG3, PYCARD, FZD2, KRAS, TBK1, AGPAT1, RBX1, GUCY1A2, MGAT1, AP3D1, GRIA3, SOS1, RAF1, CPT1C, PRIM1, FGF2, DUSP6, GP6, UBE2L3, PPP1R12B, TNFRSF10D, CDK2, IDH2, PSMA8, PRKACB, CCNH, PIK3CA, C1QB, CCND1, IKBKG, PTK2B, RELA, HSPA6, OR2A1, CDC25A, PIK3R1, CD8A, RPS6, CAMK2B, CCND2, ATP6V0A2, LCP2, UGT2B4, AMHR2, CD6, CD40LG, CBL, DCT, TNF, CXCL6, E2F3, RAP1A, CCNB1, YWHAZ, PIK3R5, ARF6, SGCA, UGT2B17, CCNA1, BMP5, LAMA3, TBXAS1, COX6A1, PPARA, CASP9, SLC25A4, IL5, DAG1, BDKRB1, TRAF3, HLA-DRB1, PDCD6IP, GNAI1, ACTN4, PLCG2, MYH11, ARAF, CDC5L, MAPK1, VEGFB

Column: 12920_2022_1306_MOESM3_ESM.xlsx-KEGG_gene_sets_used_in_the_GSEA-Unnamed_44
Caption: Additional file 3. GO and KEGG gene sets used in the GSEA
Genes (88): POLR3A, KLRD1, SF3B5, SHC3, CRK, E2F2, CCR2, HLA-DRB4, DCP1B, IFNGR2, TNNT2, WAS, PTK2B, SGCB, G6PD, PIK3R3, AK5, PLCB2, FABP2, BMP6, HRAS, SPHK2, RAPGEF3, DLAT, CACNG3, LTBP1, IKBKG, CD8B, LAMA2, DERL1, LDLR, MAP3K2, CYCS, UQCRB, ADCY6, SRC, CALM3, ATP6V1B2, CCND3, PIK3R2, IDH1, TNFRSF10B, UQCRH, TRPV1, TRAF2, YWHAG, UGT2B17, OR7D4, DUSP3, CXCL12, RPLP2, RBX1, CD164, PPP1R12A, CFD, IFNA4, LAMB4, GTF2H4, UBE2N, CDC6, MYH10, PDGFRA, MYC, PLA2G2D, KRAS, LAMC1, PIK3R5, PIK3CB, FYN, PPP2CB, CHEK1, HTR2A, MYLK, HLA-DRA, IL1B, GNAI2, VEGFB, POLR2D, CLDN17, PLCG1, PIK3C2B, ACTN1, TGFBR1, CCND1, NFKBIA, CSNK2B, IL10, G6PC2

Column: 12920_2022_1306_MOESM3_ESM.xlsx-KEGG_gene_sets_used_in_the_GSEA-Unnamed_45
Caption: Additional file 3. GO and KEGG gene sets used in the GSEA
Genes (81): BCL2, HRAS, ATP6V0D1, L1CAM, TNFRSF10C, RPL22, HSP90B1, SSB, CDC20, CDC42, CCL16, PIK3CD, TCIRG1, SCP2, PIK3CA, CD44, TANK, CD4, OR5C1, GMPR, CRKL, NFATC1, GNAI2, TGM2, PLCE1, HSPB1, ACTB, SHC1, FZR1, HLA-DPA1, SKIC8, IL6, CYCS, UBE4B, CDKN1B, C1QA, EP300, PTEN, GTF2H3, MAPK1, PLCB2, PRKAB2, FCGR2C, ALDOB, YWHAE, ATP6V1B1, SEMA5A, CTNNB1, PIK3C2A, PIP5K1C, CCNA1, SESN1, SIAH1, CAMK4, POLR2C, TNR, PLA2G12A, LEFTY1, UQCRFS1, ATP6V1H, PRKACG, SOS2, DHRS4, TNNT2, AXIN2, FADD, FGF21, ARAF, DAG1, ADCY7, MAPK9, COX8A, TGFB3, GRIA2, PRPF31, MYL2, TGFBR2, CCL25, CAMK2D, TRAF6, ODC1

Column: 12920_2022_1306_MOESM3_ESM.xlsx-KEGG_gene_sets_used_in_the_GSEA-Unnamed_46
Caption: Additional file 3. GO and KEGG gene sets used in the GSEA
Genes (84): HLA-DRB1, SEC61A1, PLCG1, CACNG3, CHRM3, IRF7, PPARA, CYLD, SNW1, LAMA2, RAF1, SNRPD3, KIR2DL1, ABCA2, NLRP3, PIK3R3, TGFBR2, NCK1, PIK3R5, TRAF5, ARAF, TBL1Y, IFITM1, ACTN4, PLCB2, PTPN11, PDE7B, MYL2, PRKAB1, MSH2, IRAK4, GUCY1A2, RPL23A, PIK3CB, RAP1A, ADCY8, AGPAT2, OR4L1, CDK4, CCNE1, TOMM40, LEPR, TGFB1, KLRC1, PLA2G4E, PAK1, VEGFA, CD40, COX6A1, EGFR, STAT5B, SSX2IP, ADCY3, ITGB8, G6PC2, IRS2, BUB3, UCK1, NFATC1, PTEN, CDH1, CD7, CAMK2G, CDKN1A, C1R, NEDD4L, TGFBR1, SDHA, MGRN1, CNOT8, COX6B2, CASP8, PIK3CG, MAPK10, PRKCG, MAP3K14, MAPK8, ACTN2, LCK, PPP2CA, CD47, RAP1B, UQCRC2, GNPAT

Column: 12920_2022_1306_MOESM3_ESM.xlsx-KEGG_gene_sets_used_in_the_GSEA-Unnamed_47
Caption: Additional file 3. GO and KEGG gene sets used in the GSEA
Genes (78): CHMP5, YWHAZ, HLA-DRA, CCND1, PLCG2, HTR2C, PTPN11, WNT5B, PDGFA, HSP90AA1, PIK3R1, IL9R, ADCY9, ATP6V1C1, PLD1, CAMK2B, PARD6A, IFNG, PXN, HLA-DRB5, CD5, TRAF3, PPP2R1A, STAT5A, CDK4, PTTG2, DCTN1, MAP2K1, AQP7, DHX15, MAG, CALML3, MAPK14, DNASE2B, PIK3R3, RELA, DCC, COX7C, LDHA, UPB1, TGFB3, ITGB8, PDE5A, ADCY8, PRKAA1, APC, NLRP1, RBX1, PRKCA, SV2A, MTNR1B, SERPINE1, HLA-DPB1, TRADD, GIT1, LEFTY2, CDC42, UQCRC1, PAPOLG, TGFB1, MAPK9, CACNG5, CDK6, ACTN1, SRC, RPL18, TGFBR1, PRKCD, PLCB3, C1QC, PXMP2, PIK3R5, UQCRH, IL1RAP, OR2M3, COX4I2, ADCY3, PRKX

Column: 12920_2022_1306_MOESM3_ESM.xlsx-KEGG_gene_sets_used_in_the_GSEA-Unnamed_48
Caption: Additional file 3. GO and KEGG gene sets used in the GSEA
Genes (76): CALML5, ATG5, POLD4, SMAD7, PDGFB, LAMA5, PLCB1, TUBB8, CAMK2D, LTA, CASP7, SOS2, CCND2, RAP1B, TP53, CDC42, HRAS, CCND1, PPP2R1B, RPL18A, HLA-F, UQCRFS1, LEP, ATP6V0C, ADCY8, WBP11, PIK3R2, MPL, RASGRF1, PIK3CD, NAIP, PRKCA, PLN, IFNGR1, YWHAZ, NLK, OR2T12, FLOT1, PDGFC, MAPK10, PRKAB2, IL1B, G6PC1, INPP5D, AGA, RALGDS, DDB2, ARAF, CD44, PLA2G4E, CACNG4, NFATC3, PIK3R3, CD40LG, SOCS3, POLR2B, KLRC2, NDUFB3, IPPK, ATP6V1D, RASGRP1, COX5A, TXNRD2, ACTB, PEX26, MAP2K2, CSF2RA, CHKB, GNG7, CFI, CDKN2B, GAB2, FABP5, TGFB3, IQSEC2, HLA-DQA1

Column: 12920_2022_1306_MOESM3_ESM.xlsx-KEGG_gene_sets_used_in_the_GSEA-Unnamed_49
Caption: Additional file 3. GO and KEGG gene sets used in the GSEA
Genes (77): SRC, NF1, NLK, ILK, CDH1, PEX3, E2F3, CLDN2, IL1B, TRADD, ADCY6, DAG1, ATP6V1A, KIR3DL3, ITGA6, CD40, UQCRC2, SRGAP2, HCK, PPARD, CCNE2, PRKAB1, OR2W3, TGFBR2, CAMK2G, HLA-F, GABRD, YES1, MAPK11, SOS2, ARHGDIA, MAP2K1, PIK3R3, TUBA8, DNAL1, KRAS, NDUFB1, CTNNBL1, CRK, SERPING1, PDGFB, ADCY9, CALML3, HLA-DQA2, PLCG1, NFASC, CXCR3, NEDD4L, CACNG5, MAPK8, BIRC2, RPL19, TRAF2, CD55, PLA2G4E, PISD, GSK3B, TP53, POLR3K, FABP7, ADCY2, PGM1, TNF, SPRED2, PLCB4, RIGI, AP3M2, PDGFRA, LAMA2, PLCB1, ROCK2, GUCY1A2, NFKB2, CASK, YWHAH, IRAK2, GNG5

Column: 12920_2022_1306_MOESM3_ESM.xlsx-KEGG_gene_sets_used_in_the_GSEA-Unnamed_50
Caption: Additional file 3. GO and KEGG gene sets used in the GSEA
Genes (73): GNAQ, ICAM2, TGFB3, KRAS, IRAK1, NDUFB2, ADCY1, ITGB8, PEX6, ACSL5, TNNT2, ADCY6, PLCB3, CALM3, CACNG4, TGFBR1, CLDN6, SOCS3, HSP90AB1, CDK4, PRKACA, LAT, PLA2G12A, RALB, PLD2, SEMA6C, EGLN1, HLA-DQB1, PIK3R3, HLA-E, PIN1, RPL21, UQCRC1, TNXB, RRM2B, MSH3, PLCG1, ITGA2, PLCB1, PLCG2, SNRPB, FAS, PIK3CA, FER, IL1R1, RAPGEF1, CRKL, MYL9, NFKB1, GPI, ADCY3, HLA-DRB3, PAK3, CSF3R, ADCY7, THBD, EGFR, DNTT, CALML3, OR6V1, PLK1, ARHGEF12, FHIT, POLR2A, TRA2A, MAP2K2, ATP6V0D2, CCNB1, IFNA4, CAMK2B, PRKCE, CLDN2, GABRE

Column: 12920_2022_1306_MOESM3_ESM.xlsx-KEGG_gene_sets_used_in_the_GSEA-Unnamed_51
Caption: Additional file 3. GO and KEGG gene sets used in the GSEA
Genes (73): HLA-DPA1, SEMA6B, TRAF1, ARHGEF11, VHL, CAV1, ADIPOQ, RHOQ, RASGRP4, GABRG2, CDKN1B, RAF1, NDUFB3, ADCY6, IL1B, MYL2, E2F2, TGFB3, PRKAA1, POLR2D, SMAD6, MYL9, BDKRB2, YWHAG, PIK3CB, GRB2, PIK3CA, POLR1B, RAC2, SHC3, MAP2K3, PXMP4, LAMA3, YWHAH, SYK, SOCS2, FGFR4, TP53, PPP3CB, ADCY7, GNAQ, ITGA1, PLCG2, CYC1, GNAS, CLCF1, SIAH1, IRAK1, IL6, ADCY3, BAIAP2, CLDN6, HSPA1L, RPS3A, CDK6, PLCB4, TBK1, TAP2, IFNA4, BCL2L1, PCYT1B, ADCY1, ARSA, CTNNA1, RAB11B, ADCY2, CHUK, SNRPD1, CAMK2D, GSK3B, OR6Q1, NDUFA10, PIK3CG

Column: 12920_2022_1306_MOESM3_ESM.xlsx-KEGG_gene_sets_used_in_the_GSEA-Unnamed_52
Caption: Additional file 3. GO and KEGG gene sets used in the GSEA
Genes (75): DDB1, CCND1, G6PC2, PIK3CA, LAMA2, ADCY1, HSPA1B, ADCY7, FGR, KIR2DS4, OR9I1, PRKACB, NFKBIA, CYCS, CLDN5, ESPL1, NDUFAB1, CBLB, MYL9, TRADD, HLA-DPB1, HBEGF, TNF, IFNW1, FYN, ITGA6, PLA2G4E, IL1R1, TGFB1, PIK3CB, IL12A, CTPS2, PAK3, PAK1, CAMK2G, PDE3A, MYH7, E2F3, RAF1, HLA-DPA1, CISH, GNAI3, GABRG3, NDUFB1, MYO10, PIM1, PDE1C, CACNG5, BTK, BMPR2, TTN, RALA, PLCB3, ICAM1, EGF, RAB11FIP5, PPP3CA, YWHAE, CXCL12, LCAT, ADCY2, POLR2C, MAP3K2, PRKAG1, PEX10, PIK3R1, RPL10A, KCNMB1, FGFR3, ARHGDIB, PPP1CC, MYH3, PIK3CD, CTSD, SLC27A6

Column: 12920_2022_1306_MOESM3_ESM.xlsx-KEGG_gene_sets_used_in_the_GSEA-Unnamed_53
Caption: Additional file 3. GO and KEGG gene sets used in the GSEA
Genes (72): ADCY3, FGF17, PRKACG, YWHAG, PIK3CA, ATP6V1E1, PPP1CB, CDKN1A, CCNE1, PTPN6, GNAO1, CACNG4, PRKCA, BTK, TNF, ABCD2, CCND1, AZI2, CTSB, POLR2J2, DNAL4, HLA-DPB1, CYSLTR1, HMGCS2, ACP1, CCR10, PIK3CB, CDK4, PRKAR1A, PRKACA, ADCY1, EPHB4, MAX, MAPK13, KRAS, E2F2, MYH6, TPM3, GNB3, PIK3CD, PIK3R2, RYR3, IRS2, STEAP3, CLDN1, ANAPC13, CRK, HLA-DQA1, BMPR1A, TAPBP, HLA-C, NDUFA9, WASL, NDUFB2, RBM22, OR1G1, TJP2, CYCS, GPD2, RPS27L, PLCG1, RAF1, IL2RA, GABRP, DET1, PDGFRA, TUBB1, ACTB, KCNMA1, SDC3, PIK3R3, ANAPC10

Column: 12920_2022_1306_MOESM3_ESM.xlsx-KEGG_gene_sets_used_in_the_GSEA-Unnamed_54
Caption: Additional file 3. GO and KEGG gene sets used in the GSEA
Genes (70): INS, DSP, NDUFA10, EHHADH, HLA-B, ITGA6, CDA, CD8A, DUSP10, ACSL1, CCNB2, XCR1, CTNNB1, APC, IRF7, ATP1B4, PIK3R3, GNA14, PRKAR2A, HSPA2, ARSB, BCL2L1, OR13A1, BCL2, CBL, PLCB4, HLA-DQA2, GNB2, YWHAE, ADCY2, PIK3CD, RALBP1, PIK3CA, PLCG2, RHOA, PIK3CG, CARD11, CLDN5, HLA-DQA1, GABRB3, RNF7, PTEN, DNM3, ITGB8, PEX7, ACVR2A, GNAZ, PIK3AP1, CCND3, CDK6, PIK3CB, ICAM1, SLC25A31, ACTG1, RPS3, NDUFA7, ATP6V1B2, PTPN1, PLCB3, MYC, FGF11, POLA1, EPHB6, PPP3CB, MYH4, MAP2K1, IL7R, PLA2G4A, FADD, SRC

Column: 12920_2022_1306_MOESM3_ESM.xlsx-KEGG_gene_sets_used_in_the_GSEA-Unnamed_55
Caption: Additional file 3. GO and KEGG gene sets used in the GSEA
Genes (70): PDGFA, PIK3R5, PDE1B, GUCY2D, MAP2K7, CDC42, PPP3CB, ITGA6, PLA2G2D, CLDN1, ACSL5, PLA2G3, IQGAP1, ARFGAP1, RHOA, UBC, CCND2, ADORA1, NT5M, AGRP, PRKCG, PIK3CB, CASP9, CALML3, BCL2L1, PRKACB, PIK3CD, NDUFAB1, CALM3, ADCY1, PAK2, BIRC2, SHC3, SDHD, RALGDS, IL12RB1, HLA-DQB1, DNM1L, PRKAR1B, HSPA1A, TCIRG1, CCNA2, RPS2, HLA-DQA2, ACVR1, PIK3R1, IL6R, RNF125, PARD3, ITGA2, FGF9, CD8B, PTPN6, PTTG2, SEMA4D, HSP90AA1, MYH7, CXCL10, ITGA10, ANAPC11, FOS, PRKCA, DES, CDK4, TGFB3, PIK3CA, PDE3A, NDUFA8, LYN, PRKX

Column: 12920_2022_1306_MOESM3_ESM.xlsx-KEGG_gene_sets_used_in_the_GSEA-Unnamed_56
Caption: Additional file 3. GO and KEGG gene sets used in the GSEA
Genes (64): MPL, IL12RB2, PDE2A, PPARG, MRPL13, PLCB2, SDHB, BIRC2, ATP6V1B1, PLCB4, MC1R, NDUFA9, MYH6, PRKCG, ZMAT2, ITGA2, PLCG1, PIK3R3, HLA-DQB1, RHOA, ARAF, CXCR4, PLA2G12A, CDK6, MAP2K1, MAP2K6, CAMK4, DUT, FGF6, HRAS, GNG4, UBE2U, CDKN1B, PIK3CG, PDGFB, BUB1, PPP1R12A, ITGB8, CSF1R, HTRA2, E2F5, PPP1CC, SEMA4B, TP53, NRXN2, ADORA2A, CRKL, PIK3R2, PEX13, E2F1, TAP1, CCNB1, GNS, ACTN2, PIK3CB, PRKAG1, CDC42, SOS2, PRKACG, CHMP4B, PPP3CA, OR6F1, INPP5E, CALM3

Column: 12920_2022_1306_MOESM3_ESM.xlsx-KEGG_gene_sets_used_in_the_GSEA-Unnamed_57
Caption: Additional file 3. GO and KEGG gene sets used in the GSEA
Genes (64): FPR1, PDGFRA, PKMYT1, NDUFV3, CCL27, RPL17, DHX16, HSP90B1, CDC42, PPARD, ACTN2, WNT16, CAMK2B, LCP2, VPS25, TTN, PPT2, UBE2Z, BMP2, E2F3, KIR2DS3, ATF4, MARCKS, OR8D2, LYN, PRKCI, SHH, PTPN11, ESAM, DCC, BCL2, CDKN1A, PLA2G3, PDE1C, CTNNB1, MYH9, PRKCG, IL11RA, IFNA21, DVL3, FGF13, SHC2, C3, NDUFA7, TFDP1, HLA-A, ADCY4, PTPN1, IRAK3, PEX12, G6PC1, COX8A, PAK2, CCNG1, POLR3H, PIK3CD, ITGA1, GNG3, SDHC, LILRB3, PTPN6, FGF5, CD2, PIK3CG

Column: 12920_2022_1306_MOESM3_ESM.xlsx-KEGG_gene_sets_used_in_the_GSEA-Unnamed_58
Caption: Additional file 3. GO and KEGG gene sets used in the GSEA
Genes (62): RPS6KB1, DAAM1, LAMB4, PDCD1, ACTN4, E2F2, U2AF1, INHBB, RAF1, PRKCH, ATP6V1C1, CALM3, EGF, EHHADH, ADA, ACTB, SOS2, MITF, MYH11, RAC2, COX6B2, RPL15, VHL, E2F4, DNASE2, PIK3CD, GNAI1, NDUFA8, CCNE1, SV2B, IRS1, IL12A, PRKCD, PLCG2, PIK3CA, PPP1CB, IFNA7, UCKL1, CASP8, HSPA8, RPS6KA2, FGF3, SRD5A2, ACSL1, PLA2G2D, SEMA4F, RAB22A, DVL2, PDGFRA, CLDN16, GAB1, NCF1, ADORA2B, CSF3R, CACNG5, COX7B, ZBTB17, OR4C16, BCL2L1, CDH1, PRKACA, PIK3R1

Column: 12920_2022_1306_MOESM3_ESM.xlsx-KEGG_gene_sets_used_in_the_GSEA-Unnamed_59
Caption: Additional file 3. GO and KEGG gene sets used in the GSEA
Genes (62): PIAS4, CHD8, GNG10, EREG, COX7C, ATP6V0C, IFNA8, SCD5, THBS1, BIRC2, CLDN23, PRKACB, HTR6, POLR2J3, PIAS2, MAP2K2, PRKCD, PLCG1, ACTG1, IL7, FYN, CRK, PIK3CA, PRPF38A, KIR2DL4, ITGA6, RHOA, SHC1, SP1, OCRL, OR4C11, CREB3L2, CALM3, EHD1, RPS6KA3, BAD, CDK2, RAF1, SORT1, RPL36A, MAPK9, PLCG2, COX4I2, CAMK2D, PIK3CB, ESPL1, PRKCG, PIK3CG, PIK3R2, POLE2, PEX14, TNC, CAMKK1, CCDC6, ROCK2, RPS6KB2, CACNG4, FGF1, TLR4, INHBC, SH3BP2, NDUFV3

Column: 12920_2022_1306_MOESM3_ESM.xlsx-KEGG_gene_sets_used_in_the_GSEA-Unnamed_60
Caption: Additional file 3. GO and KEGG gene sets used in the GSEA
Genes (62): MYH10, TGFB3, TNFRSF19, FRAT1, ARAF, BID, CANX, MAP2K1, GNAI2, PIK3R2, AIRE, PRKAG1, PRKACB, PLD1, HTR7, NCOA4, CDK2, PDE8A, CUL1, MAPK10, PIK3CB, PIK3CD, FGF2, CCND1, PRKCE, PIK3CG, GUCA1C, PIK3R1, PLA2G12A, POLR1A, COX7A1, CCNG2, RPL12, ASAH1, PLCB1, MAPK11, BMP7, IFNA10, CAMK2G, DDX5, ANAPC10, ATP6V1E2, CAMKK2, COL11A1, PIK3CA, SHC1, ITGA10, IL4, ACTN1, CD37, ACOX1, MAPK3, SNCA, PLA2G2D, IFNA21, AGXT, PTEN, GNAQ, PRKACG, MADCAM1, RIPK2, CXCR4

Column: 12920_2022_1306_MOESM3_ESM.xlsx-KEGG_gene_sets_used_in_the_GSEA-Unnamed_61
Caption: Additional file 3. GO and KEGG gene sets used in the GSEA
Genes (60): IRS4, PLCB3, NDUFB10, CXCR4, HTR2A, COX6B2, PPP3CB, LEPR, BMP8B, NCK2, EPHB1, PLA2G2A, HRAS, GNG11, RPL13, COL11A2, PPP1CC, MAPK11, POLR3B, ARPC2, PTEN, IFNA13, DES, PIK3R2, KRAS, PRKCH, OR1A1, CD2, PRKAR2B, ITGA2, TLR2, PLCG2, PRKACA, DHX8, KIT, F11R, HLA-DRB1, NFATC1, RAD21, PRKACG, PTPN5, RAP1A, PRDX1, KIR2DS1, CCND3, AP4E1, MAP2K2, ACSL3, PLD2, PIK3R1, CACYBP, COX7A2, CDK6, SDC2, PDE9A, PIAS4, CDC42, RHOA, PIK3CB, FBXO4

Column: 12920_2022_1306_MOESM3_ESM.xlsx-KEGG_gene_sets_used_in_the_GSEA-Unnamed_62
Caption: Additional file 3. GO and KEGG gene sets used in the GSEA
Genes (60): PIK3CD, CDK6, CDC26, PLCB4, TSC2, PRKCQ, SDC1, BAD, PPA1, IFNA7, OR8D1, KIR2DS5, HTR2C, CSF2RA, CD3D, ACSL3, COX6C, PIK3R2, RAC1, UBE2A, ACSL4, CCND2, PECR, NOX1, KIR2DL2, FZD3, PLA2G12A, FGF21, CDH1, HLA-DRA, PPP1CB, PDE1B, BCL10, FOS, PFN3, BUB1B, ITCH, GNGT1, HSPA6, RPL41, PRKCD, GNAS, NDUFS8, CDK4, BMP5, PIK3CG, MAP2K2, SRC, IFNA14, EPHA8, HMMR, ENTPD4, IL1R2, PIK3R3, GALNS, ITGA1, PLA2G2A, TP53, PRKACB, MYH7

Column: 12920_2022_1306_MOESM3_ESM.xlsx-KEGG_gene_sets_used_in_the_GSEA-Unnamed_63
Caption: Additional file 3. GO and KEGG gene sets used in the GSEA
Genes (56): ITPA, RPL10, RAC3, RAP1B, OR4C46, PVR, IRAK4, EPHB3, OPRL1, FOS, IL4, PIK3R1, ACSL4, ANAPC11, IFNA8, SDC2, GNGT2, CACNA1D, MAP2K2, TRAF6, CACNG5, NDUFC1, BMP6, PIK3R3, MYH6, DHX38, BCL2, NUDT9, KIR2DL3, CDC42, CD3E, MAPK13, FGF23, SORBS1, PLD1, CRKL, TP53, DVL1, IL1R2, GNAQ, CDC27, COX4I2, PPP1CA, PPP3CA, DNAI2, IFNA16, GRIN1, AP4M1, CLDN19, GNAI3, KIT, F11R, NFATC1, PTPRC, CYBA, ACSL1

Column: 12920_2022_1306_MOESM3_ESM.xlsx-KEGG_gene_sets_used_in_the_GSEA-Unnamed_64
Caption: Additional file 3. GO and KEGG gene sets used in the GSEA
Genes (54): MAPK3, PDGFA, TUBB6, PEX11A, ZFYVE16, TNC, PRKACG, IDUA, IFNA10, RB1, ATP6V0E1, CDC42, GRIN2A, CAMK2B, NDUFC2, KLRC4, SH3GLB2, HLA-DRB1, EPHB2, RPL39, XAB2, NFATC1, CXCL5, MAPK9, MAP2K1, IFT57, CACNG4, SLC2A4, PIK3CD, HUWE1, PLA2G4A, LEPR, CD38, OR5D14, PRKCD, CCND3, FYN, POLD1, POLR1C, KIR3DL1, PRKCE, RAC2, HSP90AB1, LIMK2, TRAF5, IL6, THBS3, CACNA1D, OPRM1, ADCY4, MAPK1, E2F3, PIK3CA, PIK3CG

Column: 12920_2022_1306_MOESM3_ESM.xlsx-KEGG_gene_sets_used_in_the_GSEA-Unnamed_65
Caption: Additional file 3. GO and KEGG gene sets used in the GSEA
Genes (55): SDC1, GNAS, PLCB2, MAP2K7, MAPK9, POLD2, SKP2, SHC2, RPL11, RAC1, OPRD1, GRIN2B, OR6C6, HLA-DRA, PIK3R2, TRAF3, PIK3CB, E2F2, CACNA2D3, CXCR6, WNT10A, POLE4, ADCY3, THBS3, IFNA13, ACOX1, PRKCQ, PDGFB, PPID, TUBB, UBE2B, PIK3R1, MKNK1, IL5, MAPK11, CAMK2D, PLA2G4A, NDUFS1, PRKACA, PARD6A, IDS, CDH1, SNRPG, EFNA4, KIR3DL2, NFYC, MARCKSL1, NDUFA11, CAV2, ANAPC2, CLDN19, LIMK1, PIK3CG, CD3G, CDC27

Column: 12920_2022_1306_MOESM3_ESM.xlsx-KEGG_gene_sets_used_in_the_GSEA-Unnamed_66
Caption: Additional file 3. GO and KEGG gene sets used in the GSEA
Genes (51): GRAP2, MAP3K2, PRKACB, MAPK10, MAPK13, SLC25A5, RPL8, COX6B1, CDC42, OPRK1, CDC34, SOCS2, THBS1, CUL1, OR4B1, LEP, MAP2K1, LYN, PLA2G12B, HLA-DRA, GSN, DCN, CAV1, PIK3CA, POLE, HSP90AA1, ATP6V0C, PIK3CG, MAPK1, PRKCQ, ANPEP, MAP2K3, HDAC1, PLCB1, CAMK2G, CROT, MAPK3, CXCL11, CHMP6, SDHD, FAS, NDUFB10, NDUFV2, GRB2, RAC2, MAD2L1, TGFB1, SNRPE, RRM1, PDGFRA, FGF18

Column: 12920_2022_1306_MOESM3_ESM.xlsx-KEGG_gene_sets_used_in_the_GSEA-Unnamed_67
Caption: Additional file 3. GO and KEGG gene sets used in the GSEA
Genes (48): ACTB, SMAD3, MAPK13, PIK3R2, PIK3CB, GRB2, PAK1, GAB2, NDUFS8, TCF7, RPL9, BCR, CAV3, CSNK1A1L, NDUFB6, IRF3, IL19, CACNA1D, UBE2D1, THBS1, RRM2, ACSL3, CD1C, EFNB1, NFYA, TRAF2, ANAPC4, FASN, GNG2, PDE6B, OR4X1, IFNA14, SNRPF, CASP3, SDHB, MAP2K1, VAV3, PRKACG, RNF41, CALML3, HLA-DOA, GABRA5, MAGED1, GALC, MAPK11, DFFA, CLDN15, CDK2

Column: 12920_2022_1306_MOESM3_ESM.xlsx-KEGG_gene_sets_used_in_the_GSEA-Unnamed_68
Caption: Additional file 3. GO and KEGG gene sets used in the GSEA
Genes (48): IFNA21, HLA-DOB, PLCB3, NDUFS4, IKBKG, NFYB, UBE2E1, LTA, CD99, SPHK2, NDUFC1, GNAS, RASGRP2, GNPTG, ACSL4, BID, RBX1, CYCS, SDHC, ROCK2, MAPK1, HSP90AB1, ARHGEF12, PHKG1, SNRPD2, POLR3D, TLN1, HDAC2, CRK, SMAD4, CCNE2, PRKCZ, PLA2G12B, ADCY2, CDC25B, LYN, RPL13A, MAPK11, LEP, EFNA5, PIK3R1, SLC25A4, CD1D, DNAJC6, GNAL, GABRA6, MAPK3, PDE7A

Column: 12920_2022_1306_MOESM3_ESM.xlsx-KEGG_gene_sets_used_in_the_GSEA-Unnamed_69
Caption: Additional file 3. GO and KEGG gene sets used in the GSEA
Genes (47): MYLK2, CD1E, OR52J3, CXCL6, SNRPD3, PIK3CG, PIK3R2, IL18, MAP2K2, MAP2K1, VAV3, NOS1, PLA2G2A, PIK3R1, IFNA7, CYCS, RPL7A, DPYD, PIK3R3, CDC25C, TFAM, RPS6KA1, UBE2E2, ANAPC2, MAPK8, TGFBR2, ICAM2, PIK3CA, TP53, IFNA16, GNAL, IL10, PRPS1, HLA-F, ACTG1, NDUFB7, TCF7L2, GABRA4, ARF6, BAD, NDUFC2, NEU1, LAT, DES, PRKCA, DFFB, RAC3

Column: 12920_2022_1306_MOESM3_ESM.xlsx-KEGG_gene_sets_used_in_the_GSEA-Unnamed_70
Caption: Additional file 3. GO and KEGG gene sets used in the GSEA
Genes (47): TMSB4Y, UMPS, IL26, EFNB2, MYH7, CHMP1B, HAP1, TRAF1, OR5D16, PIK3CB, CCNB2, PIK3R2, PIK3R1, YWHAQ, CDK6, CTSB, PIK3CD, INS, MAP2K2, MAPK13, ICAM3, CASP3, NDUFV1, MAP2K7, ADCY1, E2F3, SART1, RPS26, POLR1E, ATP2B3, IFNA8, CD1A, ADCY4, NDUFS1, M6PR, IFNAR1, AVPR1A, RAC1, RAB13, TNFRSF9, LIMK2, PLCB4, HRAS, TFDP2, COL6A2, PTPRC, UBE2D2

Column: 12920_2022_1306_MOESM3_ESM.xlsx-KEGG_gene_sets_used_in_the_GSEA-Unnamed_71
Caption: Additional file 3. GO and KEGG gene sets used in the GSEA
Genes (45): TGFBR1, HRAS, OSM, IFNAR2, SOS1, NDUFB8, WNT1, UCK2, GIT1, IL4, CLDN2, CRKL, COL6A3, E2F2, MYH6, IL19, GUSB, ATP2B4, RPS27, PRICKLE2, MAP2K1, MAP2K6, SYF2, CCR9, ARHGEF12, OR4K1, PAICS, PSD2, NDUFV2, HLA-E, PLA2G4A, PPP1CC, COX7B, TYROBP, ITK, PHKG2, PRKDC, CDC23, GABRA2, TNFRSF1A, PRKAR1A, PIK3CD, CDC20, PIK3R2, LIMK1

Column: 12920_2022_1306_MOESM3_ESM.xlsx-KEGG_gene_sets_used_in_the_GSEA-Unnamed_72
Caption: Additional file 3. GO and KEGG gene sets used in the GSEA
Genes (43): PIK3CG, CLDN6, SYK, IFNA10, UBE2D3, COX7A1, RPS25, CTNNA2, GDF5, MAP2K3, FASLG, ITPR1, NDUFB6, AP3S2, MAD2L1, POLR2B, OR4D6, TICAM2, CDC25A, PIK3CA, PRKCI, HRH2, ABLIM2, HSP90B1, PIK3CD, IL10, PPP1CA, POLR3GL, IL4R, UQCRB, BAX, COL6A1, CRNKL1, EP300, ADCY4, NDUFS5, USP8, CCR2, PORCN, CALR, MAPK1, PLCG1, MSN

Column: 12920_2022_1306_MOESM3_ESM.xlsx-KEGG_gene_sets_used_in_the_GSEA-Unnamed_73
Caption: Additional file 3. GO and KEGG gene sets used in the GSEA
Genes (44): POLR3A, CCNE1, MAPK13, RHOA, CCL25, PTGDR, MAPK3, IL15RA, TK1, ANAPC4, SRGAP1, GAB1, IL10RA, NDUFS2, HLA-DPA1, COX7A2, GSK3B, IL1B, PLCG2, GLA, PLA2G4D, ARPC1A, PARD6G, IFNA13, HRAS, PSD4, RPS29, PIK3CB, OR52K2, MAD2L2, GYS1, CLDN5, LAMA1, PRPF3, PRKAR2A, ITPR2, TGFB3, NDUFS4, GRB2, MAP2K7, IL5, RASSF5, ITCH, PPP1CB
